Paper: PMC8710082 (part 2 of 5)
Source: Rummagene, which extracts columns of genes from supplementary tables. Genes are given as human symbols even where the study used another organism, and not in the table's order.

Column: NIHMS1753345-supplement-MMC5.xlsx-Table_S24-Unnamed_7
Caption: multiple DMRs for PM2.5 mass and its PEs across 28 days of exposure (see **Table S17**)
Genes (139): LPP, YEATS4, PWWP2B, LRRFIP1, QPCTL, USP1, SGCE, AGO2, LSP1, ANKFY1, ITGA5, CCDC28A, UBA2, TRPM5, FGR, TGFBRAP1, C1R, FOXI2, PTCHD4, PRRC1, MAN1C1, PCDH17, MPO, TBCD, TBC1D14, THAP11, DOCK1, SYNGAP1, MRPL33, OCSTAMP, PRDM8, DAZAP1, PRR19, CKLF, MMP14, SMAD9, FES, F3, SLPI, S100A6, GRAMD4, C22orf15, DPP6, UGT3A1, NXN, ATP10A, LY6G5C, MACROD2, RIOK3, SLC44A2, SLIT3, LMTK1, GALNTL6, PHACTR3, ASB7, COL4A2, LEPR, IGFBP1, WASF3, LRPAP1, APEH, DNAJC17, HOXD1, PNISR, PGLYRP2, TSNARE1, CRIP3, LDHAL6A, SPINK7, RASA3, NCOR2, GALNT13, SDK1, HORMAD2, PRDM9, TREML2, GNAS, L3MBTL1, VPS72, NFIC, PAM, HMGB1, WBP1L, OR6B3, PIEZO1, AHRR, C1QL2, CHLSN, MAGEL2, FBXO39, UPK3B, TCEA2, TAPBP, NXPH2, CMTM1, FRMD4A, GRID2, ASPG, MEST, KCNQ5, SDHB, VAX1, AMPD2, PTPRN2, CBX2, UBE2J2, TRPM8, RPTOR, MSX2, HMGCL, ACHE, NSD1, TRAM1, TOP1MT, PRKCZ, XRCC3, POU5F1B, TRIM27, ABHD15, SLC12A9, DIP2C, HIC1, SNRPN, WIPI2, ABL1, SERPING1, METTL23, CAST, SYMPK, TMPRSS2, APC, KIAA0513, SKI, SP5, MOBP, GSDMA, PHACTR1, VARS2, MYO1C

Column: NIHMS1753345-supplement-MMC5.xlsx-Table_S25-Unnamed_7
Caption: multiple DMRs for PM2.5 mass and its PEs across 28 days of exposure (see **Table S17**)
Genes (1575): SPINK7, PANK2, SSH1, ADAM8, CDC42BPG, PTPRN2, MEGF6, SYNGAP1, RALGAPB, BORCS8-MEF2B, DHX16, ADAMTS10, ZFAND1, ZNF282, TP53AIP1, GLIS1, LYPD4, COPZ1, DRC2, GPR12, HEY2, HORMAD2, C1orf226, C19orf25, PLAGL1, TUBB3, RRM1, TXNDC15, RSPRY1, NUFIP1, CFL1, FGF21, CTNND2, ITGB4, GTF2IRD1, ATP10A, IGSF11, COQ3, ZBTB47, THEMIS2, ZNF485, SNRNP40, SAXO6, TMEM53, APOB, DCTN4, SACK1D, ARIH2, TTC36, TBXA2R, SNRNP200, DMP1, KCNMA1, ELFN1, RNFT1, STEAP2, GRID2, CASP10, RPAP3, SAYSD1, CBX2, PIK3R4, GPR137, KRTAP10-3, COX5A, EDN1, EIF3J, LRRFIP1, DLK2, DNAAF5, NIN, CDC42EP1, WDR82, CXCL13, CSRP1, MAS1L, TXLNA, NANOG, ULBP3, TRIM10, PATJ, WDR81, NUP42, LDHAL6A, LYVE1, CACNG7, CST9L, FBXO31, MAP1A, BTBD19, TSSK1B, NCOA1, CNGA4, SPOCK2, TRIP10, RUSC1, S100A6, ACBD3, KCNK3, COL21A1, UBE2C, CYP1A1, DGAT2, ZBTB46, PLCD3, TEAD3, GALR1, ZNF585B, ZC3H12C, NPFFR2, HTR1B, ZIK1, LNP1, FZD4, GRN, MACROD1, PRELP, ELAC1, ADAP1, WNK2, DUSP6, DMRT3, TBL1XR1, GABRB1, CADM3, ZNF77, ERBB2, SPATA13, FAM187B, RAB19, S100A2, RFX8, KLF16, TRIM26, DNMT3A, LONRF1, TMEM150A, TBX4, CA3, ABCG8, MYO1C, COX5B, FLI1, TMEM201, SLC24A1, EFCAB8, POU2AF3, DRC12, SPG7, CACNA1G, FMO5, IVD, NRXN3, CYB5R3, ATP6V0A4, ERGIC1, ANO9, TENM2, FBXO21, SUMF2, DIRAS3, ASF1B, BPIFB1, KCNG1, APOBR, DACT3, RBM12, FOXF2, NCMAP, DDR1, LEMD1, FKBP2, STK24, HSPBP1, GP1BB, ADARB2, ZNF672, CARD18, PITRM1, ATP2A3, GPATCH8, MDC1, PPP1R10, DLL4, THBS1, DIP2C, C12orf75, AASS, GPR31, INSM2, ZNF777, HOXC4, ADSS1, BPTF, NADK, SERPINF2, KRTAP6-2, LENG1, TRPV1, NHLRC1, GTF3C6, ST13, ESRRB, LTO1, ADAP2, LSP1, MYH10, GDPGP1, AACS, CFAP53, CLSTN1, RNF14, ANK2, MIPEP, SPSB4, HBP1, TAAR2, DIPK1A, POM121L12, ESRP2, PUM1, SLFN12L, SPSB3, NMRAL1, AKT1, GPX3, CSF1, SYNJ2, TEX12, GUCA1B, SLC2A12, DRAM1, KIFC1, EDRF1, RAVER2, HTR1E, SH2D7, MCF2L, SGK1, MINPP1, ZNF23, ZNF586, GSTM4, RNPEP, FAM110A, DDAH2, LRRC4C, RBPMS2, CCNDBP1, UNC13A, TLCD4, RBFOX1, CCDC13, PTP4A2, TAGAP, SLC17A8, PPP1R27, TNFAIP1, DCTN6, RAB11FIP3, TAF15, ARHGEF10, CA10, ABCF1, TTC29, HOXA7, VPS16, AHRR, GK2, ZNF146, TUBGCP2, NXPH1, SMOC2, ZNF257, HP1BP3, C1orf35, ASCL2, ZNF574, GCM2, TP53BP1, COQ10A, PLXNB2, OLIG2, IRX6, GAPDH, RBMS1, RASSF1, IKBKE, FRMD4B, UBA2, RAD21, ALG11, CLEC14A, APLP2, GP9, SDK1, VEGFC, NDRG4, MITF, NHLH1, STAC3, PHIP, BTAF1, TAC3, MIA2, ABCG1, MAPT, NLRC3, CCL28, BRF1, TP73, PSMB1, TBCE, PHF21B, CDCA7L, GREB1, NCOR2, EBF3, IFT27, BICDL1, VWA1, S100Z, PRR19, TRIP13, ANKRD11, PRKAR1B, UBE4B, OR11A1, ZBTB44, ARHGAP1, SNX16, LRRC8B, IFI27, DDX55, VENTX, CLK1, BAIAP2, RPE, LRBA, MPO, EXD3, ACADS, SPEG, LMTK1, FOXA2, GTF3C5, FAM228A, CNTNAP1, TRIP12, APOD, PDCD6IP, RAB34, PPIA, TMEFF1, FLNB, NFIC, INPP5A, SLC18A1, CNOT2, ITGA5, WDR86, IFNLR1, RCCD1, ZNF224, CLIC5, RHOT2, OOSP2, MICAL2, EPHX1, SNED1, DYSF, TTC9, CPE, TSNARE1, IQGAP3, PRKCG, LIN54, CYP26C1, ZFYVE21, HOXD3, BSN, FAU, STPG4, EIF5, CCHCR1, FAM222A, RAB7A, LCOR, RUNX3, ZNF738, IGSF10, ZNF746, GAK, CEACAM16, PNOC, SHCBP1L, LUC7L, DEK, ISL2, EDNRB, C11orf87, IL17RD, ARID3A, TRIM27, ZNF69, GPN3, LZTS1, WBP1L, SORBS2, DLG4, MYOM2, DDX19A, RPL26, ALG14, ENPP6, GRK5, TBCD, DNHD1, PDZRN3, TOP1MT, G3BP1, ALPI, WIPI2, ALOX12B, CCDC90B, MADD, RFX1, PRDM9, SLC49A3, GGT6, HLA-DMA, POU5F1B, SLC25A34, TMPRSS11F, ANO7, ATG9B, ARHGEF4, PRPS1L1, PWWP2B, DEF6, APOM, SNW1, ARB2A, ZNF629, FBXL19, APC, HERC2, UCN, MBP, S1PR1, BCL11B, FOXK1, CSK, CMIP, PLIN1, OSBPL5, SIK2, CARD14, TRAPPC9, DHX8, ZNF107, PGLYRP2, CYP1A2, CARD10, ADGRA2, WIPF3, NOL10, CERK, PRDM8, KATNAL1, COL11A2, GPR39, CALD1, SLC45A1, RUVBL2, MIP, FUT4, TAF4B, PHC1, CFD, RNF187, C1R, IL1RN, OBSCN, TRIO, FBXO34, MLLT10, GPSM3, MEP1B, AMPD2, RTN4R, MAN2A2, KCTD15, COL4A2, OR6X1, CALU, KLRD1, FBXL16, RASGRP2, ZNF561, TVP23A, NCLN, OSBP, GDF9, GRIA1, DPP6, CITED4, FZD7, PCDH17, PHRF1, HOXD1, P4HB, MDK, BTNL2, LTA, DST, HTRA3, NRN1, ANK3, BOLL, GARIN3, AP2A2, SHANK2, KCTD11, GALNT3, CCDC12, CEP57, STAB1, ZNF831, COA5, ZNF311, TUFT1, WNT3A, RBM20, RFC5, OR10AG1, GAP43, DDX39A, ADRA2A, BCL2L10, GPRC5C, ADAMTS17, PIGF, CENPL, CLCN1, TBC1D9B, CTBP1, APP, C5orf58, PPP1R15B, KCNH5, FIZ1, RRP1B, MVP, VSTM2A, PGLYRP1, SCIMP, HHIP, IL1R2, FGFR2, DLX2, TAAR6, GRIN1, POC1A, LCE6A, PANK4, SLPI, MFSD6, GLRX3, PPP1R12B, NUP43, TRIM8, SHISA6, MTMR3, ACTB, QSER1, NTM, CCSAP, SLC16A8, THBS4, HMGB2, KCNJ6, GRID2IP, ADORA3, VRK3, WDR20, TNFAIP3, ZBTB7B, TKFC, ZCCHC14, ACTR1B, SYDE2, KCTD17, CD247, BEST4, FCRL3, CAV2, DCHS2, ABHD14B, PRKCZ, DNAJC17, PON2, SLC4A5, BCL6, ERCC6, MACROD2, CSNK2A2, CD68, MAMDC2, NXPH2, LYPD5, CDKN2C, SPATA7, IQGAP1, GHRL, C4BPA, MRPL58, KIF5C, SCP2D1, ADGRF5, DMRTB1, CRIP3, COL8A2, ATP6V1G1, KAT8, ATP11A, GRB10, MLLT1, JAG2, AKT1S1, PNPLA8, CCDC43, SKI, SCARA5, BICRA, SLC9A5, TIMP2, TMEM52, PM20D2, ZNF512, DPPA5, PLXDC1, KDM2B, POLR1A, ZNF385D, DAXX, GRAMD1B, DTNB, ZDHHC23, CKLF, LGALS3BP, MAP3K6, EIF4E, ZNF653, LHX1, UBE2J2, SZT2, TRPV6, MRPS18A, LGR5, PDLIM3, ATM, TRIM7, SEMA4B, KRTAP12-3, MYT1, SH3PXD2A, ILF2, CYP26A1, SEMA3B, MICOS10, UNC5D, F2RL1, ATOH1, ZDHHC2, VPS37C, CARM1, PMFBP1, DENND2B, SEPHS1, NTNG2, YTHDF3, KCNE3, SLC9A9, PITPNM1, DOCK6, MFAP3, UHRF1, PARS2, TACR2, MAT2B, NBAS, HGS, NRROS, FOXI2, LPP, HSPB9, NIBAN1, WNT1, HCN1, IPO4, GEMIN6, DEFB124, TYK2, TAPBP, DGKH, CHFR, ABLIM3, OR6B3, CD58, DBF4, PLXNA4, BAHCC1, AUTS2, SNX8, ITGAX, PAK6, NSD1, ZER1, ZNF268, AOX1, ADCY4, SPR, NECAB3, CMTM2, CRP, ADGRB1, GLTPD2, MVD, PIGB, RHEB, HADHA, FAM171A1, BCL2, CARD11, TUBA1C, PRF1, PDE4D, ZBTB12, MANF, CACNG8, GRAMD1A, DTD1, FHOD1, FOXJ1, MAFG, TREML2, TOLLIP, CLIP2, EPB41, CELF2, BAD, MEDAG, ZBTB9, EIF3B, ZNF248, PTCHD3, KCNV2, SACK1H, CCKAR, ALDH8A1, NCOA6, ANKFY1, ADGRB3, NAT1, SYCE1, ITGA3, ZBTB7C, KIRREL1, ZNF138, SPRY4, RGMA, CPNE9, DAGLB, ARL4C, HLA-DQB2, IGF1R, HAPLN1, SCN4A, TTLL8, WDR83, SFSWAP, PRKAG2, ITGAE, NINJ2, STK33, LRP5, LEF1, CD109, SLC7A13, DZIP1, PRDM16, GALE, SUPT16H, C1orf53, PRRG4, TDRD10, TRIM39, ADHFE1, H2BC15, GTF3C2, RHOF, PACRG, ATP6V0B, NXN, ARMC3, CRTC1, TAF3, FNTB, MBOAT7, SLC7A1, SP5, PXDN, PRRC1, HAUS5, CUL3, MEST, KNOP1, MRGPRX4, LMF2, PCNT, PRKD2, RSPO3, DENND3, MTNR1A, TXNDC9, TGM1, JMJD8, PEG3, VPS26C, PWP1, CUX1, DNAJC21, PGR, SEC24A, CH25H, KNDC1, DAZAP1, GDF2, MYO18A, LIG4, DRC5, CD9, CCL2, FOXN3, MLLT6, SALL1, USP50, DLGAP4, CEMIP, EZH1, INS-IGF2, GPR25, PRRC2A, RASA3, SCRIB, NXPH4, NDUFA9, FAM193B, IFT140, WASF3, SIX2, PPARGC1A, SLCO3A1, RIOK3, HMCN1, SIM1, CLDN5, APOC4, PARVB, ELOVL5, LHFPL7, HSD17B8, PUS7, ACSS3, SH3BP2, CALML3, DLD, MYO1B, HRH1, CEP170B, TNFRSF19, ICA1, ACIN1, SUMF1, MRC2, XRCC4, CRADD, CD300E, TFPI, INF2, TSSK6, NDUFB8, SACK1F, PNLDC1, IGF2BP3, PAK1, EEF2K, LMO4, XKR6, KCNH4, CEBPE, LMF1, TMEM168, CMTM5, PDGFD, EP400, NAA30, KRTDAP, TCEA2, SHCBP1, TRIM31, TSPYL5, SRF, TOR4A, GOT1L1, MAST1, ABL1, ADNP, HM13, PLA2G4D, TBCB, BUD31, VAX1, CCND2, LY6D, ANKRD55, LRRC14B, LPCAT1, DPYS, CRYGC, ADRM1, TBC1D14, HK3, RIT2, SNRPN, RPAP2, GARIN5B, PLCL2, ADGRA1, ALLC, MTMR11, NES, PHF13, GOLGA2, ZBTB38, GNA13, ARFGAP3, RPTOR, LZTS2, RASD2, TRRAP, GRTP1, GPX5, BMERB1, PLD4, TNS3, RPS7, AKAP8, CHST8, NHLH2, ST8SIA5, FAM168A, GRK7, CYP4F22, MSI2, TSTD1, PFDN6, LIN7B, B9D2, IL17F, VPS72, IGFBP7, CASKIN2, PXDC1, TRAPPC12, MRPS18B, CDC25B, ZSWIM4, P2RX1, PEX11G, NUP210, TGIF1, TRIOBP, OCSTAMP, F2R, KRT33A, FBH1, EPPK1, MED15, IQCE, EXTL3, PMS1, FBXO47, PFKP, SLC4A8, NDUFAF4, TUBB, IGF2BP1, CHST5, ZFTRAF1, RAPSN, CBFA2T3, RPA1, CDC42EP4, NDUFS3, DUOXA1, MORN1, NIPA1, HDAC4, COX8C, UTRN, ZNF518B, IGSF9B, PTBP2, TNXB, PYGO2, AOC2, CD8A, PEX14, DUSP29, HOXB9, TRNAU1AP, YEATS4, SLC26A4, EIF4EBP2, DDX41, RNH1, ZC3H3, ZBTB7A, RGL2, FANCD2OS, RREB1, SLC24A3, CPNE6, LMAN1, CCNL2, HNRNPC, SLC12A9, ETFA, ZFYVE28, GPT, GET4, PPT1, OTX1, ZMAT3, EIF4H, MAPKBP1, MAP1B, FGFRL1, KLRG2, LPAR6, FES, PLEKHG3, PARD6A, TEX101, STAU2, PRR23A, ARHGAP40, DUSP19, ZNF416, SCUBE1, RPL15, C1orf198, MYO1F, PLEKHG7, L3MBTL1, TBX2, IRF2BP2, PLAU, WDR38, MTMR14, CYP2R1, PNISR, SPART, PUF60, RMDN2, PSMD13, ZNF579, SH2B2, SOCS4, CHLSN, GPR63, DNAH2, H1-0, HMGB1, CHRNE, DGKG, CDK4, FLOT1, TBC1D23, ABLIM2, BOP1, ZBTB22, NDUFB1, SLC44A4, NADK2, HNF1A, ARHGEF25, DHX30, NEBL, TMEM240, USP35, SLC5A2, IFIT1B, SHISA9, TMPRSS2, TRMT1L, PCED1B, FGR, WDFY4, HDGFL1, RNF182, ACHE, ALDH16A1, GRIK1, CLN5, CFAP90, DDRGK1, MAML3, HK1, BRD2, ZNF780B, TFAP2E, LMNB2, DCAF15, RPL11, PYM1, AGPAT1, SLC44A2, PTPRN, SLC9D1, ATP8A2, SLIT3, IRX4, CAB39L, ZC3H12D, ARF3, TMOD2, EDEM1, CMTR2, ELAPOR2, GRAMD4, CFAP20DC, DLK1, SSU72, SOD3, CARS2, MAP3K14, ZNF613, WNT5B, SGSM2, NRXN2, COLQ, PDZD2, SRC, MAD1L1, BLCAP, VPS52, KLHL38, REEP2, KCNQ1, MAN1C1, PPDPFL, RPSA2, TTR, ABHD15, EXPH5, ADRB1, NDRG2, SPNS1, CLK4, ASPNAT, MYO5C, KIF26A, CDH11, LRPAP1, CTRB2, APEX1, RANBP3L, TINAGL1, ZGLP1, SNPH, RNGTT, ZNF496, TBX15, DACT2, CD3G, OPCML, GLIS2, NKX2-5, CKAP4, FBXO39, HOXB3, SETBP1, PIGO, UGT3A1, CARF, RHO, HOXA5, FAT4, NPHP4, PTPN14, POU4F2, RYR3, FMNL1, VARS2, VTCN1, LY6G5C, SREBF1, CLDN9, CIAO3, SKIC2, SPRED3, LRRK1, SPOPL, GNAS, C22orf15, C8orf33, NABP1, RAB22A, PRSS8, ASPG, CEBPZ, SLC38A10, HTT, HAT1, PSMD6, VGLL4, NEFM, ALDH3A1, C5orf15, RUFY1, ITGB3BP, KSR2, ADAMTS14, GLI3, CSNK1D, PTPRS, PSMB9, TFB1M, METTL25, KCTD10, TBCA, BANP, HMGB4, SYT8, ADGRL4, UBL3, PRMT7, STX2, CD248, NOTCH1, ZBTB20, BRI3BP, GSDMA, NAP1L5, PCNX4, FRMD6, WASL, STK10, SLC35G2, SCIN, WNT6, DCAF11, ESR1, PRRT1, LDLRAD4, IL20RA, EXOC3L2, RFC1, ZNF276, SLC16A3, ZNF296, DPRX, TIMM8B, VPS9D1, NOTCH4, FBRSL1, INPP5D, AUH, RNF152, RSPH6A, LRRC43, ADAD2, CPLX3, AHCY, FANCL, DGUOK, IFT81, GCM1, TMEM45A, RCSD1, TMEM132C, SYCP2L, CIRBP, ZC3H14, METTL5, PTCHD4, COLEC11, LARP4B, EEF1A1, SPATS2L, TSC2, CLCN3, DUSP15, MRPL33, CCDC9B, TP53INP1, COL2A1, NTNG1, HES1, SLC10A6, PIMREG, ASIC1, FRMD4A, PIGW, RPL7L1, ANKDD1A, EGR3, PALMD, CHODL, ALX3, PLCD4, AAAS, VDAC3, USP40, CBX4, USP10, CMTM1, HOXB2, VAC14, NUCKS1, TRAM1, MDP1, TBXT, DUSP22, DMTF1, PPP1R18, RPL3, VWA7, TERB2, TRMT2A, MMP7, MNAT1, SORCS2, HSPB6, WWTR1, ZHX1, TSPAN2, ALDH3A2, KCNIP4, LRMDA, HECA, ZNF250, NCK2, MYADM, SBSPON, SPON2, OR2V2, CREB5, TMPRSS12, EXOSC4, UNKL, OCA2, TNFRSF9, TNIP3, FAM234A, RFLNB, RAB6B, APOC2, ARSG, C6orf136, HIF1A, FZD5, ANKRD23, DLGAP1, TCN2, GALNS, PAX8, CFAP251, DCUN1D2, LMAN1L, SHC1, UTS2, KLHDC7B, PRR15, ARHGAP24, PINX1, DDX5, YES1, TMEM266, ABCA4, C5orf52, KCNH8, POU2F3, GSK3B, NUAK1, OPN3, SLC43A1, MPEG1, TINF2, CAVIN2, GNPTG, HSPA1A, MMP14, HRH2, SNRNP70, WASHC4, LIPC, C11orf21, UBQLN3, AP5Z1, SEMA4C, ESYT2, POLR2A, PTPRM, SELENBP1, PHACTR3, ACOX3, MMEL1, SEMA6B, ABTB1, ZNF804B, FAT1, PLEC, C1QL2, TFAP2B, AGTRAP, VSNL1, HMGXB4, SQLE, STRA6, CACNA1H, SMARCA2, MYL7, SIRT7, LTB4R2, BIRC7, AGXT2, SACS, SLITRK5, KIAA0513, GDF6, CLIP3, EPN2, ADAD1, ARL14, NOX4, MAGEL2, TMEM106A, MSTN, SSR1, HSD17B1, KCNQ5, FLCN, PRELID2, TRIM6-TRIM34, POMGNT2, PEX10, NLRP6, UCN3, PON1, WDR5B, INTS9, FCRLB, IGFBP5, ABHD16A, ACSF3, NOD2, DPH5, LRRC30, PGLYRP3, KLHL35, NXPE4, USP1, NR4A2, TMEM131, EHMT2, SEC11C, PUS1, PPT2, COL9A3, CDC25C, PAQR8, RUNX1, ACTRT3, CYFIP1, CLCN7, SLC6A6, ADAMTSL5, RPL23A, OAZ3, ASB7, CTNND1, FBXO33, AP1B1, UBE2O, DOK3, CCNO, ZZEF1, MGMT, IGFALS, ADGRD1, PAOX, AGO2, PSMA8, MGAT5B, NOM1, RGS12, KLF5, CX3CL1, HOXB7, RPH3AL, HS3ST2, ITGAL, HSPA1L, IGSF9, LRRC56, KRTAP27-1, ZNF557, PCGF3, AGL, HIC1, RAI1, RHOBTB2, FGGY, ADAMTS2, CRISP3, NCAPG2, SMIM14, PLCB4, SLC22A11, MRFAP1L1, EIPR1, SEC16A, R3HDM2, STK32C, MICALL2, PSMB8, DUSP1, SLC25A19, ZNF221, COL18A1, IL37, B3GNT9, SHROOM1, HSPG2, QTMAN, IQSEC1, MRPS15, CDX1, HAGH, NADSYN1, RPL5, KCNJ1, GALNT6, MAZ, IGFBP1, PLA2R1, NOA1, TCERG1L, GPR4, SGCE, RNF126, ADAM11, ZNF524, GDAP1, CC2D2B, GPR18, ESS2, SLC15A1, GLUL, MOBP, SPEN

Column: NIHMS1753345-supplement-MMC5.xlsx-Table_S26-Unnamed_7
Caption: multiple DMRs for PM2.5 mass and its PEs across 28 days of exposure (see **Table S17**)
Genes (478): COL21A1, LPP, CEACAM16, IFT46, EXTL3, QPCTL, PEG10, CRIP3, TFB1M, CCDC34, YTHDF3, FOXI2, NAT1, DMRTB1, C2, DEF6, ZNF836, SYCP2L, TBC1D9B, WDR83, ABHD14B, ENOSF1, PSMD6, LYPD4, TOP3B, TMEM266, TTYH3, TAF5L, AHRR, CEP170B, TCF12, CD68, HIF1AN, LRRC17, RAP1GAP, LRRC73, ETNK2, RNF180, TAAR2, ASCL2, MFF, OR6X1, SLC6A12, DLGAP3, HDAC4, CCNDBP1, RNF182, CRTC1, PTDSS2, DHX57, THEM4, SDHB, COX5B, RPL5, VARS2, CCDC28B, CAMLG, H3C4, SPATA24, SGCD, NADK, CENPT, STX5, POLL, NUCKS1, BAHCC1, KMT2E, ZFYVE28, MKI67, SLITRK5, PAPSS2, GPATCH11, STAU2, TDRD10, MCMDC2, SPG7, PRKACA, C1QB, DKK1, UBE2J2, ABCA4, MLLT10, IL22, TRIM26, LDHAL6A, CREB5, ZBTB12, IPO13, COL7A1, MAST1, PRRC1, NABP2, KCND2, MPEG1, ADCY6, POU5F1B, UBL3, REST, ATP11A, EHMT2, DIP2C, SUSD2, TSG101, IQCC, CHID1, COL5A1, MRPL16, DENND3, MSTO1, KIAA1217, GALE, NEBL, LRRC8C, TRAF3, MFSD8, HOXA5, SACM1L, LMOD1, SIGIRR, GLI2, APLP2, APOB, TFAP2A, RPE, FSCN2, CSRNP2, IFNGR1, CD63, N4BP2L1, PARVB, BCL2, NTNG1, SPAG5, PLCL2, RHOBTB1, HOXC13, CCDC57, ABLIM2, CEBPE, SCARA5, ELAC1, DOCK6, CLIP3, MAP3K10, UNKL, DAZAP1, FAM234A, WDR46, FZD7, PARP9, GALK2, GAS7, LRMDA, PXDNL, METTL26, SLC35D2, RMDN2, WDR83OS, PPT2, GADD45GIP1, DSCAML1, AP2A2, SLC16A3, ATP6V1C1, GALNT3, CAT, STC2, CBFA2T3, ZC3H12C, SH2B2, ST13, HEY2, PRELP, NIPA2, PRDM1, WNT9B, ADCY4, MKS1, PON1, ANKFY1, COL23A1, CLC, RPL23A, GTF3C6, PTPN14, ITFG2, FAM13B, EDRF1, RSPRY1, YEATS4, CACNA1C, CCDC9B, FBXW8, TUBB6, TRAPPC3, TRIM15, CAB39L, PFKP, PTF1A, SPINK7, ZNF77, CISD3, VPS52, TMOD2, ARL15, BRD3OS, SEPHS1, SMOC2, PLSCR3, ASCL3, CD5, VAC14, OMA1, USP2, MRGBP, TP53I11, TRAK1, RBM15B, OAZ3, CSNK2A2, PLEKHM2, MVP, PANK4, PHACTR2, PHACTR3, ATP6V0A4, ERLIN2, PF4, UTRN, PPOX, NDUFS6, CSK, RBFOX1, PYCR2, LAMB2, SIX2, FLNC, ITGA3, CLIC1, GARIN3, CARS2, SKI, GRAMD4, NSD1, PRDM16, SPATA2, RGL2, CCSAP, ZFP37, FRMD4A, SUMF1, LZTS1, CACNG7, MIPEP, PPP2R2D, TMEM88, SEMA4C, ERICH5, CACNB2, IKZF1, ROBO3, CEP162, ZNF653, BUB1, HHIP, SMARCA2, HAPLN1, TAF15, MEST, PRDM8, CTSC, CDH4, AGO2, POU2AF1, LRRC14B, TRIM2, RASA3, JAKMIP3, C19orf25, TYK2, CXCL14, PACRG, MYO1C, MOBP, MRM2, CHAD, ZNF671, FZD4, SPATA33, CRYAA, YIF1B, PAQR8, CD7, SIGLEC14, VENTX, TINAGL1, NCSTN, ZNF286A, MKRN1, JAK2, ASF1B, QPCT, RFLNB, CXCR1, TBCD, SHCBP1, UBE4B, RFC5, COL4A2, RPTOR, FBXL15, FLCN, TP53INP1, MSANTD4, RAE1, TSNARE1, MAP3K6, FBH1, POC1A, ZNF638, ZCCHC14, OR10AG1, FLRT2, XIRP1, INA, DDAH2, ABHD16A, TSPAN9, CHLSN, EEF1A1, LRRC43, COMT, FLNB, JAKMIP1, SMIM14, GPR18, POLD3, PHF1, ZFP36L1, FABP7, KDM4B, KATNIP, NBL1, PTK2B, CCNH, PSMB2, CACNB4, FBXO47, ABLIM3, ZNF485, SRF, CMTM1, ESR1, BBS2, ARHGAP24, EIF3J, ZC3H14, ADGRD1, WIPI2, GLIPR1L2, ACOX3, PSMB1, TPPP, EPB41L2, UBE2G2, COL11A2, GRIN2D, SEMA4B, PRKCA, KCNJ4, KRTAP12-3, ANK1, APC, ETFA, STMN1, GNL1, KLF11, SLC9A9, RASGEF1C, PXDN, C6orf47, A2M, TRIM27, SNW1, ZNF486, BOP1, FABP3, DMKN, IQCE, CLASRP, BTBD19, GSTM4, ING5, FKBP2, SLC4A9, UBIAD1, LRFN1, AFG3L2, ADSS1, CENPA, TBC1D16, NTM, PINX1, FXYD4, NKX2-5, SGCE, VPS4A, ATP8A2, ZNF710, PIM1, PTPRN2, ADGRB1, AGAP3, FAM169A, HGS, PPIA, IGF2R, GALR1, CCND2, ADAMTS3, MYO10, PRDM2, C8orf58, NXN, EVC2, METTL22, ABCA3, TRRAP, EVX1, UGT3A1, IFI27, NDUFC2, OR11A1, MMP7, SDCCAG8, PSMD13, C11orf21, TRAPPC9, CLEC16A, CRABP2, UNC13A, MDFIC, SERPINB9, PLXNB2, CXCL13, TRAM1, ZNF416, MTMR3, GPR68, RTN2, GNAS, MACROH2A1, SREK1, KIFC1, SDK1, FMOD, PRKCZ, CDH6, MAS1L, CPE, TNK1, TCHP, PHRF1, KCNIP4, ATP6V0E2, TAPBP, THY1, SH3BP2, ZFAND2B, KCNQ5, R3HDM2, NADSYN1, CCDC39, HRH2, LMTK1, PDZD8, SEMA5B, LMO2

Column: NIHMS1753345-supplement-MMC5.xlsx-Table_S27-Unnamed_7
Caption: multiple DMRs for PM2.5 mass and its PEs across 28 days of exposure (see **Table S17**)
Genes (320): CHLSN, TRMT2A, SLC16A8, GNAS, ZNF503, CMTM1, MIPEP, KCNQ5, COX8C, HOXA5, PRDM16, TBXT, LYPD4, PSMD6, SPATA2, TP53INP1, LAMB2, NTNG1, AHRR, PHRF1, LMOD1, BIRC7, CACNG7, PTPRN2, MYO1F, CHAD, APEH, PSMD13, R3HDM2, EPB41L2, FBXL16, XIRP1, ELAC1, ZCCHC24, GLI2, VARS2, IFT46, ABCF1, ABCG1, CBX2, TAGAP, CARS2, ZNF77, TRAK1, RNPEP, MAST1, MAML3, COL7A1, ERICH5, ASF1B, COMT, FBXO47, MCF2L, TRIM27, RSPRY1, GPATCH8, FLNC, ABLIM3, POLR2C, COL21A1, HGS, DDAH2, APC, BICDL1, HAPLN1, SLC16A3, PTPRM, CDH5, RAP1GAP, GSTK1, TOP3B, RGL2, MLLT10, BTBD19, CAB39L, MEST, SLC13A3, NBL1, ADCY6, FLNB, MVP, ABHD14B, WNT5B, RASA2, NEDD4L, FAM169A, LDHAL6A, SLC35D2, DEF6, RNF182, YEATS4, JAG2, NPHP4, SIX2, APOB, FAM234A, HMGB1, RASA3, NEBL, CSNK2A2, MSTO1, CPT1B, CENPT, PLCL2, COX5B, PSMA1, PHACTR3, FBXO33, ZNF282, TP53I11, LRRC43, RPTOR, C2, SGCD, TSNARE1, TAF15, PHACTR2, SLPI, HHIP, COL2A1, KIAA0513, MYO1C, SREK1, IPO13, STC2, HRH2, PINX1, KLF11, CTF1, SCIN, DOCK6, STMN1, ATP6V0E2, THY1, KIAA0040, PRKCG, MAS1L, CXCL13, WNT6, CEP170B, ROBO3, METTL22, OR10AG1, CXCL14, GPATCH11, FZD4, SDHB, TUBB6, FLCN, PIGH, LYSMD2, SLC6A12, CD68, ZNF710, FOXJ1, ZC3H12C, MGARP, MYO10, REST, SH2B2, PPIA, CD7, SNED1, UBE2J2, CTSC, RPL23A, POU5F1B, ZNF638, GBX2, ASB7, DHX57, NSD1, GDF1, RFC5, CERK, PRRC1, MRPL33, PON1, GRAMD1B, VENTX, GAS7, SEPHS1, DIP2C, PXDNL, LRRC17, MKS1, METTL26, MAPKBP1, FBXL15, CACNB4, CREB5, CXCR1, SPG7, ATP1B3, METTL25, PRDM8, ZFYVE28, ZNF653, APLP2, UBE4B, MAD1L1, MKRN1, CLIP3, TRRAP, RNF180, NDUFA9, CRIP3, HEATR4, NOD2, SLC12A6, TAPBP, LRRC8C, SDK1, UTRN, ING5, EEF1A1, TCHP, BBS2, PRKCZ, SH3BP2, NFIC, NIPA2, C19orf25, GALR1, INPP5A, MPO, VAC14, LMTK1, UBIAD1, LRRC14B, TYK2, DAZAP1, PF4, LRRC73, DRAM1, SEMA4B, MPDU1, RADIL, CEACAM16, ADCY4, STAU2, ADGRD1, JAKMIP1, UGT3A1, CAMLG, NADK, CLIC1, NAPRT, CNGB1, GPR68, COL5A1, MSANTD4, SGCE, EHMT2, PLA2G4F, PIK3R5, PFDN6, GRIN2D, NUCKS1, ESR1, EIF3J, EDRF1, TRAPPC9, PSMB1, GSTM4, STAT3, NDUFS6, FBXO21, CD5, TINAGL1, EGR3, RTN2, CCDC39, TAF5L, AP2A2, CES3, TUBB3, C6orf47, MCMDC2, ZNF486, ZFAND2B, PLXNB2, TGFB3, WDR83, USP1, ATP6V0A4, POU2AF1, SLC4A9, XXYLT1, PACRGL, KIFC1, ABCA4, SLC25A30, ASCL2, SAYSD1, IGF2BP3, RPAP2, CSK, LPP, FAU, DMRTB1, CALD1, NCSTN, FSCN2, TENT4B, WNT9B, NEUROD2, ZFP37, GTF3C6, SLITRK5, BOP1, ACOX3, EGFL8, IQCE, NXN, ANK1, RRP12, NADSYN1, PTP4A2, VWA7
